Paper: PMC4316650
Gene lists read by software from the paper's tables and supplementary files (Rummagene). Names were converted to human gene symbols, whatever the organism studied; row order is not kept.

Column: 12953_2014_Article_59.nxml--Unnamed_1
Caption: diagnostic accuracy of various combinations of TF, AMBP, HP and PSA were tested (Table **3**)  The diagnostic accuracy of various combinations of TF, AMBP, HP and PSA expressed as area under the ROC curve (AUC) using logistic regression modelTFHPAMBPPSAAUC
Genes (23): AMBP APOA1 CD59 CRYZL1 ENDOD1 FGA FGG GC GSN HP HSPG2 ILF2 ITIH4 LMAN2 MASP2 PTGDS RFFL SECTM1 SERPINA1 TF TTR TYMP UMOD
